Source: Rummagene, which extracts columns of genes from supplementary tables. Genes are given as human symbols even where the study used another organism, and not in the table's order.

Genes (35): NR4A1 OXTR ADGRD1 EXTL1 JUP CNN1 RIMS1 OLR1 SPTBN5 IGFBP3 IL6 MAMDC4 METTL24 PTPRR KRT18 ANKRD1 PKP2 FLG CEMIP PTPRB ACYP1 CD200 SFRP4 NRXN3 SERPINE1 ALPL TGM1 JPH2 CKMT2 TFPI2 OR2A1 NPAS1 EDN1 SYT12 HAPLN1
Column: 12894_2021_872_MOESM1_ESM.docx-0-
Caption: > 2.0, log2 > 4, and p value < 0.05. Among all detected genes, 396**1**  Additional file 1. Supplementary tables for contra-regulated genes, primers for RT-PCR and un-cutted membrane or gels images

Genes (30): HTRA3 SIRT4 MAFB SLC1A3 DOCK4 SCARA3 PTPRN RNF144A PLB1 SEMA3A POLR1H PDE7B MMP10 TMEM158 DUSP4 FBXO2 ADAM22 OLFML2B BMP2 SULT1A2 TRIM15 EGR1 CLU RASL12 RGS17 TRIM40 PDE4B TMEM86A B3GNT5 YPEL4
Column: 12894_2021_872_MOESM1_ESM.docx-1-
Caption: > 2.0, log2 > 4, and p value < 0.05. Among all detected genes, 396**1**  Additional file 1. Supplementary tables for contra-regulated genes, primers for RT-PCR and un-cutted membrane or gels images

Genes (19): CCDC102B IL13RA2 ANGPTL2 CHI3L1 VAV3 ALDH3A1 RAB27B DENND2A FAM20A CLSTN2 SPHKAP ABTB3 CIT AKR1C1 MMP3 SNCA ALDH1A1 SMOC1 PCSK1
Column: 12894_2021_872_MOESM1_ESM.docx-2-
Caption: > 2.0, log2 > 4, and p value < 0.05. Among all detected genes, 396**1**  Additional file 1. Supplementary tables for contra-regulated genes, primers for RT-PCR and un-cutted membrane or gels images

Genes (20): CLU TFPI2 TRIM15 ANGPTL2 SMOC1 SEMA3A MMP3 BMP2 DOCK4 CIT HAPLN1 OLFML2B SFRP4 EGR1 AKR1C1 OXTR CEMIP SERPINE1 NRXN3 IGFBP3
Column: 12894_2021_872_MOESM1_ESM.docx-3-
Caption: > 2.0, log2 > 4, and p value < 0.05. Among all detected genes, 396**1**  Additional file 1. Supplementary tables for contra-regulated genes, primers for RT-PCR and un-cutted membrane or gels images

Genes (12): MMP3 TRIM15 SERPINE1 SMOC1 AKR1C1 EGR1 TFPI2 SFRP4 ANGPTL2 BMP2 SEMA3A GAPDH
Column: 12894_2021_872_MOESM1_ESM.docx-4-Gene
Caption: > 2.0, log2 > 4, and p value < 0.05. Among all detected genes, 396**1**  Additional file 1. Supplementary tables for contra-regulated genes, primers for RT-PCR and un-cutted membrane or gels images

Paper: PMC8344132
